Source: Rummagene, which extracts columns of genes from supplementary tables. Genes are given as human symbols even where the study used another organism, and not in the table's order.

Genes (51): ACTG1, ACTN2, ADSS1, AGRN, AMPD1, ATP5F1C, CALD1, CAMK2D, CAP2, CASQ2, CDH13, CKB, CKM, CNN3, COL14A1, COL1A1, COL6A2, COL6A3, COTL1, CRYAB, CTNNA2, DBN1, DCN, DMD, FABP5, FMOD, GAP43, GMPR, GPD2, JUP, LAMB1, LMNB1, MAPRE2, MAPT, MYL11, MYL3, MYLK, NCAM1, NEFM, NHLRC2, OGN, PFKM, PLOD1, PTK7, PXN, SPTB, TNNC2, TPM1, TXLNB, WIPF1, ZYX
Column: molecules-25-01991.nxml--Gene_Name
Caption: number of 249 protein candidates for top proteins in the muscle cell contraction process. **Table 1**  Selected top proteins (59) from chicken embryo muscle extract specific for muscle cell activityExtracellular matrix componentDCNLAMB1COL6A2A0A1D5PME9FMODOGNA0A1D5PVT6LMNB1PLOD1COL1A1COL6A3LOC107050758COL14A1LABM1Cell structure and communicationPXNP09652PTK7MAPTCRYABMAPRE2CDH13COTL1DMDZYXWIPF1CTNNA2NHLRC2CAP2ACTG1SPTBJUPDBN1ACTN2Contractile apparatusMYL3CALD1CAMK2DCNN3MYLKMYLPFTPM1CASQ2TNNC2MYH1BNeural and neuromuscular communicationNEFMAGRNTXLNBFABP5GAP43NCAM1MetabolismATP5C1GMPRGPD2PFKMADSSL1CKMAMPD1A0A1D5PIQ5CKB

Paper: PMC7221809
